Paper: PMC11294207
Source: Rummagene, which extracts columns of genes from supplementary tables. Genes are given as human symbols even where the study used another organism, and not in the table's order.

Column: Table2.xlsx-Yinchenhao-Symbol
Genes (254): GPR35 ODC1 CYP1B1 AKR1C4 KDM5A GRK6 OPRM1 CAMK2B AKT1 CYP51A1 NR3C1 MMP13 PLA2G2A CHRM2 ESRRB MMP3 ESR1 NEK2 HSP90AB1 IKBKB MGAM SREBF2 ADRA2C S1PR5 CSF1R JAK3 GCGR PDE4B TACR2 CA4 PIK3R1 HTR2A MAPK8 PFKFB3 TOP2A SIGMAR1 ESRRA HSD17B1 MET PDGFRB ALK ROCK2 PRKDC MYLK PIM2 NAE1 AKR1A1 MAOA L3MBTL3 NOS2 DAPK1 ST6GAL1 TNKS2 DPP8 CA9 ABCC1 ALOX15 AMY1A CYP17A1 HTR2C IGF1R HSP90B1 RORC ALPL HSD11B2 PTK2 CA1 MAPK3 PLAU APEX1 SRC RORA MAOB SHH CHEK1 LCK IMPDH1 MPO DHFR CA6 CDK2 AVPR2 TERT INSR CYP2C19 DHODH PDE10A MCL1 PKN1 IGFBP4 BCL2L1 NOX4 MMP2 VDR NTRK2 TNKS JAK2 AKR1C2 MMP12 CDC25A AMPD2 PDE4C SHBG CA3 GSR PTPRS CA12 PTP4A3 PDE4A SIRT1 ADORA1 MAPK14 SNCA PRSS1 CA2 IGFBP1 IGFBP3 PTGER4 FYN CDK5 CA14 CDK6 SLC6A4 ACHE KCNMA1 TYR APP PYGL GSK3B NR1I3 SRD5A2 EGFR FDFT1 OPRD1 NPC1L1 TAS2R31 IGFBP2 NR1H2 HSP90AA1 KDR PTGER2 PTPN6 PTGS1 F2 UGT2B7 PTGS2 ABCG2 CDC7 ESR2 CRHR1 CES2 PTGER1 SYK PDE5A MPG PLAT PARP1 PTPN1 CBR1 SERPINA6 MMP8 CPA1 ALOX12 XDH GSK3A HRH1 PIM1 GLO1 ADORA3 MKNK2 IGFBP5 AKR1B1 FLT3 TGFBR1 HSD17B2 MIF HSPA1A CFTR CALM1 PREP PPARG MMP9 CCKBR RCE1 DRD3 CA5A ARG1 POLB HNF4A DPP4 SLC6A2 GLRA1 CD38 SQLE CYP19A1 ALOX5 CA7 S1PR1 AURKB EGLN1 DPP7 AKR1C1 CDC25B NR1H3 HMGCR AKR1B10 PLG OPRK1 G6PD DRD4 PLK1 WEE1 AGTR1 NUAK1 FAP PPARD DPP9 IGFBP6 TBXAS1 SLC22A12 PDE4D CYP2C9 PIK3CG THRA CA13 AKR1C3 ABCB1 DHCR7 TBXA2R NEK6 BACE1 AMPD1 MAPT HSD11B1 F10 CYP1A1 DRD2 BCHE CYP1A2 CDK1 ADORA2A AXL MMP1 PLA2G1B AHR KIT PIN1 TTR CSNK2A1 PTGFR CXCR1 KDM4E MPI AR

Column: Table2.xlsx-Zhuling-Symbol
Genes (251): CLK2 DYRK1B P2RX7 GSTM2 CXCR1 NTRK1 CDK8 CASP3 HIF1A PRKCB ALPL ESR1 TBXA2R BACE1 CHEK1 FABP1 ITK MTNR1A DHCR7 ADORA3 PDE4C AURKB AR PTPN1 F10 KDR CASR SLC5A2 ALK PIK3CD DRD1 CDC25B ADORA2A BCL2A1 DRD2 SLC6A4 SHH ABL1 PRKCH PTGER4 CA4 SLC22A6 NR1H2 MET HMGCR CACNA2D1 CLK3 HSD17B2 FASN CBFB HSD17B3 PIK3CA HCRTR2 GRM2 KIT MAPK3 MAPK10 SLC10A2 AKT1 CDK4 HPGDS TYRO3 EPAS1 MAP3K20 HTR1A MAPK15 FNTB ROCK2 ITGAL SHBG GABRA5 ACKR3 TGFBR2 CASP7 GABRA1 CDK2 PDE4A KCNH2 MAPK13 OPRD1 CPT1A CES1 CDK1 CCR1 NPC1L1 OPRK1 LIPE GRIN2A CYP2D6 CTSL NR3C2 KIF11 CHRM2 CDK9 GRM1 TACR1 F2R MAPK14 PGR AKR1C3 MAPK7 AKR1B10 GSK3B PTGER1 AVPR1A CYP2C9 MAOB SRD5A2 PSEN2 CRHR1 CLK4 SIGMAR1 CDK17 PTGER2 PCSK7 PTGS1 CNR2 PRKCE PDE3A FDFT1 PDE10A PTPN2 RORA TRPV1 CYP17A1 IDO1 JAK1 MAP2 CDK16 PIK3CG IL6ST STK16 PDE6A ESR2 APP MERTK DYRK1A ACHE PYGL PGGT1B PRKDC PDE5A CDK5 S1PR3 NOS2 IMPDH2 PFKFB3 PRKCA MTNR1B HSD11B2 SREBF2 CDC25A PIK3CB DRD3 MME TTK PDE4D CHRM1 CLK1 PLK4 OPRM1 CDK3 PDGFRB SLC6A3 CTSD HDAC6 MCHR1 JAK3 ACVRL1 CACNA2D2 SRD5A1 CDK7 JAK2 LSS CNR1 SRC SYK VDR NR3C1 PPARG PDE2A FAAH PDE3B IMPDH1 AXL GABRA2 TKT SLC16A1 CES2 EPHX2 CYP3A4 MAPK8 TNF CCNT1 POLB NR1I2 CYP51A1 NR1H3 LRRK2 S1PR2 CDK18 SMO PTPN11 CTSB MDM4 FNTA HSD11B1 GLRA1 MTOR PARP1 F2 P2RX3 CYP2C19 TACR2 SERPINA6 CHEK2 PDE4B IDH1 MAPK9 KMT5A CA7 ABCB11 MAPK11 PTGFR NLRP3 GRIA2 TGFBR1 CCKBR ALOX5 HTR2B CTSK PRF1 GABRA3 CFD SLC6A2 PTGS2 TBK1 PTGES ADORA1 CYP19A1 ADORA2B GSK3A S1PR1 RORC PAK1 MDM2 MAPK1 HCRTR1 AURKA BCHE IKBKE

Column: Table2.xlsx-Fuling-Symbol
Genes (275): FABP3 SLC6A3 BCHE SCD CDK1 MME TTL MERTK HSF1 S1PR1 AR IMPDH1 ITGB7 MAPK13 ALOX5AP PTPN6 GRM2 PDGFRB GRM1 S1PR3 NR1H2 OXTR PPARA TOP2A SHH CDK9 PTGES MMP14 MAPK11 OPRD1 AMPD2 SLC10A2 AKR1C3 RORC CDC25B MMP13 CYP19A1 PTGIR UBLCP1 PTGFR MDM2 MDM4 GLRA1 NTSR1 FABP1 FFAR1 SMO TGFBR2 ADORA3 ENPP2 PTGDR2 ACHE ACP1 HPGDS HTR1A AGTR1 SHBG PTGER2 GCGR TRPV1 TKT CXCR1 AKR1B10 PLCG1 SIGMAR1 F2 SGK1 MAP3K20 CHRM2 EDNRB ACE CTSD DRD2 GLUL SLC6A2 THRA PTPRF LSS KCNH2 NLRP3 PDE4D PTGER1 SLC6A4 AKR1C2 APP NR1H3 LNPEP PDE4C PTPN1 PTPN2 ALOX5 PTGS2 IKBKB SLC22A6 TBXAS1 IMPDH2 PTGER4 TGFBR1 CYP51A1 ITGB5 IL6ST FNTB POLB SYK F11 NR3C1 MAPK10 NR3C2 DHCR7 PCSK7 PPARG MET TBXA2R CDC25C FDFT1 TYMS ALOX12 PGR IDO1 AURKB PRSS1 TACR1 TACR2 MAPK8 ITGA4 ALK MAPK3 SLC6A1 FAAH AVPR1A SREBF2 ITGB1 CYP26A1 CDC25A TRPM8 ITGA2B MCL1 GRIA2 PLA2G4A FABP5 PREP BACE1 PFKFB3 MTNR1A CYP17A1 NR1I2 FASN ITGAV HSD11B1 NPC1L1 ADORA1 CES2 TERT HCRTR1 OPRK1 CYP2D6 TTK PRKCA FKBP5 NR1H4 CTSG MMP2 P2RY12 FABP4 ALOX15 HMGCR CDK4 CASR TOP1 HSD17B3 CNR1 GRIN2A KIT CYP2C19 PTPN11 CES1 CNR2 CTSK CDK8 VDR ADORA2A LTB4R PGGT1B MMP3 EPHA2 SRD5A1 TNF BCL2L1 ABCB1 RORA NOS2 TRPA1 CRHR1 THRB CYP2C9 MMP12 HSP90AA1 PPARD ITGAL CCNT1 CYSLTR1 MMP1 PLA2G1B HSD11B2 IDH1 PLEC PDE2A GPBAR1 ESR2 PRKCH MMP7 PSEN2 GRIK1 SAE1 FKBP1A ITK CTSA ESR1 OPRM1 F10 S1PR2 PYGL CPT1A CHRM1 MTOR PRKCB PTGDR CMA1 SLC22A12 MAPK14 MMP9 CYP26B1 CD81 PIK3CA IL6 KIF11 NR1I3 FKBP4 G6PD STAT5B PDE4B SLC16A1 LIPE ACKR3 DAGLA PRKCE EPHX2 PDE4A HAO1 FNTA PDE10A MTNR1B AKR1C1 PTGS1 RASGRP3 EPAS1 ECE1 SERPINE1 PLA2G2A KDR HCRTR2 EDNRA CCR1 PIK3CB CCKBR CTRC PTGER3 SERPINA6 GRIK2 SRD5A2 PRKDC HSD17B2 CFD CYP3A4 MIF

Column: Table2.xlsx-Zexie-Symbol
Genes (317): PTGS2 S1PR1 CDK6 FNTA FASN GABRA3 GLRA1 EDNRB S1PR3 CTSL MAP3K9 NR1H2 BRD2 DRD3 ITK LPAR6 LPAR1 MAPK7 PRKCB ADAM17 CTSS EPAS1 DYRK1B ADAMTS4 FNTB PTPN6 CAMK2D RPS6KB1 SLC6A9 POLA1 TNF GABRG2 CDC7 PRKCE IKBKE CCNE2 POLB LPAR2 GPR119 TGFBR2 IDH1 DRD1 ABL1 MC3R PRKCZ BRD3 CDK5 DRD2 PDE4D MAPK3 GSK3A MAPK15 MMP13 SLC10A2 PLK4 DHCR7 CYP19A1 ACACB CACNA1B HSD11B1 MMP2 ADAMTS5 SQLE GABRA2 OXTR PRKCH F2 NR1H3 FLT1 HSD17B2 HSD11B2 CES2 IKBKB LDLR CFD FYN PDE3B CYP24A1 EPHB3 KDR ADORA2B LCK JAK3 CTSK EGFR MAP3K11 STS FGFR3 GRIN2A SLC6A3 SORD AVPR2 CDK9 PARP1 CRHR1 ACHE TRPV4 PYGL SMO MCHR1 IMPDH2 CDK2 LIMK2 NR3C2 ESR2 ALOX5 BRD4 HSP90AA1 STK16 ITGAL F10 CCR1 ABCB1 ADORA1 SERPINA6 NOS2 CCND1 AURKA DUT PREP IGF1R MMP1 CXCR3 DRD4 CYP51A1 F9 RORA MAP3K14 MMP7 MST1R CHUK GRIA2 PDGFRB SHBG HDAC8 MC4R CLK3 CXCR1 PRKCG RORC MAPK11 MDM2 SLC6A4 PFKFB3 MAPK8 PTPN2 AURKAIP1 BRAF GABRA1 PRKCQ CASR TRPV1 JAK1 TTL CDK17 FLT3 HTR2C BACE2 PTGS1 S1PR5 ZAP70 CDK8 PGGT1B SHH TBK1 OPRM1 MMP14 INSR SCN9A LPAR3 NPC1L1 PTGER1 UGT2B7 ENPP2 SREBF2 CTSD BCHE CCKBR ADORA2A AKT1 CSNK1D PYGM SRC LIMK1 NAMPT ADORA3 PAK1 MMP3 PIK3CD OPRD1 TTK PSEN2 RAF1 OGT MAPK1 CLK2 G6PD METAP2 GRM1 MAPK13 P2RX3 KCNA5 MTNR1A S1PR4 TACR2 PER2 CNR2 PDE2A RASGRP3 PDE10A MAP2K1 LPAR5 CDC25A CENPE CDK4 ROCK1 CDK7 PGA5 VDR PDE3A NPY1R MMP9 SCN5A CSF1R KCNA3 MET CYP17A1 REN AR BACE1 MC1R CDK1 HPGD PRKCD CDK18 TGFBR1 CCNT1 MC5R PGR PTPN1 ACKR3 MMP12 LPAR4 SLC6A2 MAP3K20 TK2 NMT1 LIPE CDC25B JAK2 HSD17B3 NR3C1 HMGCR ROCK2 CTSB ADAM10 LRRK2 NR1H4 CLK4 HTR2A YES1 MAPK9 NR1I3 P2RX7 PIK3CA AVPR1A KCNK3 CNR1 IMPDH1 MAST3 CHRM2 CPT1A CYP2C19 F2R HCRTR2 CDK3 VAV1 GABRA5 C5AR1 F2RL1 MAPK14 NTRK1 CLK1 TACR1 RET CHEK1 AURKB KIT ESR1 KIF11 MTOR EZH2 PAM IARS1 SRD5A1 APP FAAH SLC8A1 SYK GRM2 PRKCA FDFT1 HCRTR1 MTNR1B GSK3B IL6ST EPHX1 PDGFRA PPARD PIK3CB ERBB2 RBP4 NR1I2 CDK16 PTGER2 MAP2 PTGES

Column: Table2.xlsx-Baizhu-Symbol
Genes (233): HTR2A CDK4 PDE3A PIK3CB CSF1R TGFBR1 RIPK3 RORC IKBKE CDK2 CTSD HMGCR PLA2G1B SLC5A2 HCRTR2 PRKCD ADAM17 CCR1 MAPK10 AURKA HTR2C RORA PRF1 TTL DHCR7 P2RX3 EGFR BCHE PIK3CG GYS1 SLC6A3 ATP12A SQLE PRKCG HCRTR1 SCARB1 GLRA1 CDK5 GSK3B ADORA2B NR1H2 ADORA3 HTR1A NPC1L1 SHH PREP NR4A2 PIM1 KCNH2 JAK2 MAP3K14 PRKCH PTPN11 PDE10A PTGS2 SLC6A1 TSPO ERBB2 APP FKBP5 MAP3K8 CES2 SLC6A2 PDE5A TNK2 UPP1 NR3C1 PDE7A SCD ABCB1 ESR1 AVPR1A PIK3CA PTGER2 ADA CFD IGF1R REN CSNK1A1 PDE4C ALK MET FABP4 MTNR1A AKT3 CDK6 ADORA1 CCKBR FABP5 FNTB CASP3 FABP3 ACP1 PDE4A HSD11B1 NR1H3 NQO2 EZH2 SLC18A3 HCK PIK3CD SCN9A SMYD2 PARP1 AXL HSP90AB1 TRPV1 FNTA CACNA1H MCHR1 EPHX2 ACACB RPS6KA5 KDR MERTK HSD11B2 POLB F2 SIGMAR1 KIF11 NOS2 CDK1 SHBG SRC PRKCE S1PR1 MAPK1 TBK1 TACR3 ABL1 PTPRF CD81 BACE1 MAPK3 PTGER1 CA12 ACHE CNR2 FABP1 SLC5A1 PPP1CC OPRK1 SLC6A4 CYP51A1 PTPN2 AKT2 CA2 CTSL PSEN2 CACNA1B G6PD RIPK2 ROS1 S1PR3 KCNA5 PLA2G2A SLC16A1 CYP19A1 ROCK2 PPARG NR1I3 PDE4B ALPL LCK PLA2G7 F2R FLT1 AKR1B10 TERT HSP90AA1 CHRM2 CCND3 CYP2C19 GLRA2 MAPK14 PPARA PTPN1 CDC25B SOAT1 AR GAK TYRO3 MDM2 PGGT1B FAAH CCNT1 PIM2 MTOR ALOX5 MTNR1B PDPK1 PGK1 PAK1 VDR CDK9 DUT PRKCB TYMS CYP17A1 PRKDC MMP13 PTPN6 MAPK9 PRKCQ PGR PDE4D CA9 MAPK8 MAP2K1 CDK7 GRB2 CNR1 CTSB PTGES CASP7 ADORA2A SMO MMP1 ESR2 GABRA5 CDK8 JAK1 MKNK2 SREBF2 UGT2B7 SERPINA6 PPARD NTRK1 PDE3B AKT1 KDM5A CDC25A SYK

Column: Table2.xlsx-Guizhi-Symbol
Genes (87): PDE4C HSD11B1 PTGER2 PTGER1 PTGES AR STS POLB NR3C1 FASN RORA G6PD FDFT1 F2 ALK CYP17A1 SERPINA6 BCHE ACHE PTPN1 CTSK HPGDS CYP51A1 NR1H2 CES2 CHRM2 ADORA2A ESR2 BACE1 PPARA HMGCR TACR2 CYP19A1 S1PR3 PSEN2 UGT2B7 NR1H3 GABBR1 CCR1 CNR2 CTSD SIGMAR1 ESR1 PDE4A HSD11B2 PPARG CASR MAPK14 SHH PDE4B SLC6A2 CYP2C19 PTPN2 DRD2 PTGS2 HTR1A SQLE SHBG AURKB CXCR1 ADORA1 LSS CRHR1 NOS2 CDC25B PDE4D NPC1L1 SLC6A3 TRPV1 GLRA1 DHCR7 CDC25A PPARD SREBF2 PTPN6 SLC6A4 CNR1 S1PR1 RORC TACR1 TBXAS1 MDM4 TTK AKR1C3 NR1I3 VDR MDM2
